Source: Rummagene, which extracts columns of genes from supplementary tables. Genes are given as human symbols even where the study used another organism, and not in the table's order.

Genes (10): AKT1, ALB, CASP3, IL1B, IL6, JUN, STAT3, TNF, TP53, VEGFA
Column: main.nxml-Table_1-Hub_targets

Paper: PMC11620151
